Source: Rummagene, which extracts columns of genes from supplementary tables. Genes are given as human symbols even where the study used another organism, and not in the table's order.

Genes (89): ACIN1, ALYREF, BUD13, BUD31, C9orf78, CASC3, CDC40, CDC5L, CHERP, CRNKL1, CWC25, DDX23, DDX39B, DDX42, DDX46, DHX15, DHX8, DHX9, EFTUD2, EIF4A3, FAM32A, FAM50A, GPATCH1, GTF2F1, HNRNPA2B1, HNRNPC, LENG1, LSM4, LSM5, LSM8, MAGOH, MAGOHB, NCBP1, NKAP, PCBP2, PDCD7, POLR2D, POLR2E, POLR2F, POLR2G, POLR2J, POLR2K, POLR2L, PPIG, PPIH, PPIL1, PPIL2, PPIL4, PPP1R8, PRCC, PRPF18, PRPF38A, PRPF4, PRPF40A, PRPF6, PTBP1, RBM22, RBM5, RNPS1, SF3A2, SF3A3, SF3B1, SF3B2, SF3B4, SF3B6, SLU7, SMU1, SNIP1, SNRNP200, SNRNP25, SNRNP27, SNRNP40, SNRNP48, SNRPB, SNRPB2, SNRPC, SNRPD1, SNRPD2, SNU13, SNW1, SRRT, SRSF11, SYF2, TFIP11, U2AF2, U2SURP, UBL5, WDR70, YBX1
Column: TACS_A_2465325_SM4161.pdf-14-Name

Genes (13): ELF1, ELK3, ELK4, ETS1, HNRNPF, HNRNPR, RNPS1, SRSF1, SRSF2, TCERG1, U2AF2, YBX1, YY1
Column: TACS_A_2465325_SM4161.pdf-17-Primer_sequences_5_to_3

Paper: PMC11834782
